Gene lists read by software from the paper's tables and supplementary files (Rummagene). Names were converted to human gene symbols, whatever the organism studied; row order is not kept.

Genes (73): JMY MATN3 SNAI2 CCNE2 CASP3 ZEB1 EPHA2 IRAK1 CASP4 RAD51 TFAP2A TLR6 WEE1 PWWP3B CCNG2 CALCOCO1 KDM4A RET WIPI2 INSR RB1CC1 TRAF6 TMEM44 E2F1 TLR2 HEY1 GREB1 PDPK1 TOLLIP TFE3 CWC27 TLR5 BCAS3 HTRA2 SNAI1 SLC18B1 CHEK1 RRAGD CDK2 AKT1 CDC25A BTN3A1 TGFB3 CAMK2N1 EHHADH CCN2 UBR4 MCM3 CCNB2 CARM1 ZMIZ1 ZEB2 IGSF9 ULBP3 MCM4 GDF15 SIX1 LRRFIP1 LYN DDIT3 CCND1 CCNB1 ITGB1 HCAR1 AREG SPTSSB TFAP2C BMP7 AURKA IRAK4 ADAM17 SLC6A14 CASP2
Column: 13058_2015_666_MOESM2_ESM.xlsx-Roche_Assays-Roche_UPL_qPCR_Assays

Genes (36): TLR3 DEDD2 SOCS3 ID2 CCDC88C FOXA1 PLK1 LUM DUSP6 MCL1 HIP1 MYC VIM SOCS1 CCNA2 TP53 CDKN3 ID4 ESR1 CASP9 RUNX2 CDK6 ETS1 CASP8 ULBP1 SOCS2 XRCC5 CDH1 DKK1 GATA3 NFKBIA ELF5 CREBRF AURKB STAT1 NUPR1
Column: 13058_2015_666_MOESM2_ESM.xlsx-Taqman_Assays-Taqman_qPCR_Assays

Paper: PMC4704400
